Paper: PMC10583364
Gene lists read by software from the paper's tables and supplementary files (Rummagene). Names were converted to human gene symbols, whatever the organism studied; row order is not kept.

Column: 12979_2023_379_MOESM2_ESM.docx-1-Biomarker_name_Abbreviation
Caption: for the collection and processing of samples. The study flowchart is shown in Appendix **A.3**  Supplementary Material 2
Genes (28): EGF, MMP12, IL17C, CCL11, CXCL9, TNFSF12, IL15, CCL13, CCL19, CCL4, CCL8, CCL3, CSF3, TNF, IFNG, TNFSF10, CXCL8, IL27, IL10, IL18, OLR1, CXCL11, VEGFA, CXCL10, IL7, OSM, CCL2, CXCL12
